Paper: PMC8683577
Source: Rummagene, which extracts columns of genes from supplementary tables. Genes are given as human symbols even where the study used another organism, and not in the table's order.

Column: v1.xml-Table_I-Marker
Genes (10): CD4, CD69, CD8A, CTLA4, ENTPD1, IL17A, LAMP1, MRC1, PTPRC, TIGIT
